Paper: PMC3219658
Source: Rummagene, which extracts columns of genes from supplementary tables. Genes are given as human symbols even where the study used another organism, and not in the table's order.

Column: pone.0026960.s004.xls-SOMTable5_txt-Unnamed_2
Caption: interactions, providing a total of 3,322 interactions between 388 parasite and 1,886 human proteins (**Table S4**)  Combined set of 3,322 interactions including predicted (PRE) and external (EXT) interaction data. (XLS)  Click here for additional data file
Genes (1847): A2M AAAS ABCA1 ABCA5 ABCA8 ABCB1 ABCB5 ABCC12 ABCC4 ABCC6 ABCC9 ABI1 ABI2 ABL1 ABLIM1 ABLIM2 ABLIM3 ABR ABRA ACAP3 ACTA1 ACTA2 ACTB ACTC1 ACTG2 ACTL6A ACTL6B ACTN1 ACTN2 ACTN3 ACTN4 ACTR10 ACTR1B ACTR2 ACTR3 ACTR3C ACVR1 ACVRL1 ADAM19 ADAMTSL1 ADAMTSL3 ADCK1 ADH7 ADSS2 AFAP1 AGTPBP1 AHCY AIF1 AJUBA AK2 AKAP12 ALDOA ALMS1 ALOX5 AMBP AMY2B ANAPC1 ANAPC10 ANAPC11 ANAPC2 ANAPC4 ANAPC5 ANAPC7 ANG ANGEL1 ANGPT2 ANGPT4 ANGPTL1 ANGPTL2 ANGPTL3 ANGPTL4 ANGPTL5 ANGPTL7 ANK1 ANK2 ANK3 ANKEF1 ANKK1 ANKRD1 ANKRD10 ANKRD11 ANKRD12 ANKRD16 ANKRD18A ANKRD18B ANKRD23 ANKRD26 ANKRD27 ANKRD29 ANKRD30A ANKRD30B ANKRD31 ANKRD35 ANKRD36 ANKRD39 ANKRD45 ANKRD46 ANKRD53 ANKRD54 ANKRD55 ANKRD7 ANXA1 ANXA11 ANXA2 ANXA5 ANXA6 AP1B1 AP2B1 AP4S1 APC APEX1 APH1A APH1B APOA1 APOB APOE APOH APP AQP3 AR ARF1 ARF3 ARF4 ARF5 ARF6 ARFGAP1 ARFGEF1 ARFGEF2 ARFIP1 ARFIP2 ARFRP1 ARHGAP1 ARHGAP21 ARHGDIA ARHGDIB ARHGDIG ARHGEF10L ARHGEF6 ARIH2 ARL14 ARL2 ARL3 ARL4D ARL5A ARL8A ARPC1B ARPC3 ARRB1 ARRB2 ASB12 ASB13 ASB15 ASB16 ASB7 ASB9 ASPM ATAD3A ATF4 ATF7IP ATG7 ATM ATN1 ATP1A1 ATP5F1A ATP5F1B ATP9A ATXN1 ATXN10 ATXN3 AURKA AURKB AXIN1 B4GALT1 BAG2 BAG3 BAG4 BARD1 BAX BCAP31 BCAR1 BCKDHA BCL10 BCL2 BCOR BCR BGLAP BIVM BLOC1S6 BMERB1 BMPR1B BMX BPGM BRAF BRCA1 BRF2 BSPRY BTK BTRC BUB1 BUB1B BUB3 C1RL C2CD3 C4A C4B C4orf17 CABP1 CACNA1E CACNB2 CACNB4 CAD CADM4 CADPS2 CALB2 CALM1 CALM2 CALML3 CALML5 CALU CAMK2A CAMK2B CAMK2D CAMK2G CAMK4 CAMLG CANX CAP1 CAP2 CAPG CAPN1 CAPNS1 CAPS CAPZA1 CAPZA3 CARD11 CARMIL1 CASK CASP7 CBL CBLN1 CCDC136 CCDC144A CCDC50 CCDC88A CCIN CCN2 CCNA1 CCNA2 CCNB1 CCND1 CCND2 CCNG2 CCNH CCNT1 CCT2 CCT3 CCT4 CCT5 CCT6A CCT7 CCT8 CD2AP CD4 CDC16 CDC20 CDC23 CDC25A CDC25B CDC25C CDC27 CDC42 CDC42BPB CDC6 CDK11A CDK11B CDK16 CDK17 CDK2 CDK5 CDK5R2 CDK5RAP2 CDK7 CDKN1A CDKN1B CDKN2A CDT1 CELA1 CELA2A CELF3 CEP126 CEP152 CEP170 CEP170B CEP250 CEP57 CEP63 CFHR5 CFL1 CFL2 CFLAR CFTR CHAD CHD1 CHGB CHKA CHM CHML CHN1 CHUK CIB4 CKAP5 CKS1B CLIC1 CLIC4 CLIC5 CLIP1 CLK1 CLK2 CLK4 CLMN CLNS1A CLSTN1 CLTA CLU CLXN CNKSR2 CNN1 CNN2 CNNM2 CNOT11 CNP CNTN5 CNTNAP1 CNTNAP2 COMMD1 COP1 COPS6 CORO1A CORO2B COTL1 CP CPNE1 CPNE2 CPNE4 CRABP1 CREB1 CREBBP CRIP3 CRKL CSE1L CSF1R CSF3R CSMD3 CSNK1A1 CSTA CSTB CTNNA1 CTNNB1 CTNND1 CTNND2 CTSK CTTN CTTNBP2 CUL1 CUL5 CUL7 CUL9 CXCL2 CYBB CYCS CYFIP1 CYTH3 CYTH4 DAB2 DAB2IP DAPK1 DARS1 DARS2 DAXX DAZAP2 DCP1B DCTN1 DCX DDX24 DDX3X DDX5 DENR DHRS1 DHRS2 DHTKD1 DHX30 DHX8 DIPK2A DIRAS1 DISC1 DIXDC1 DLC1 DLG1 DLG5 DLGAP4 DMD DMTN DNAJA1 DNAJA2 DNAJA3 DNAJA4 DNAJB1 DNAJB12 DNAJB13 DNAJB2 DNAJB4 DNAJB5 DNAJB6 DNAJB7 DNAJB8 DNAJC1 DNAJC10 DNAJC11 DNAJC18 DNAJC2 DNAJC3 DNAJC5 DNAJC7 DNAJC8 DNASE1 DNM1 DNMBP DPH1 DPYSL2 DPYSL5 DRC10 DSP DST DSTN DTNA DTNB DTX1 DTX2 DTX3L DUSP1 DYNC1H1 DYNLL1 DYNLL2 EBPL EDARADD EEA1 EEF1A1 EEF1A2 EEF1B2 EEF1D EEF1G EEF2 EFEMP1 EFR3A EGF EGFL7 EGFLAM EGFR EHBP1 EHBP1L1 EHD1 EHD3 EHHADH EHMT1 EHMT2 EIF1AX EIF1B EIF2AK2 EIF2AK3 EIF2AK4 EIF2B1 EIF2B2 EIF2B3 EIF2B4 EIF2B5 EIF2S1 EIF2S2 EIF2S3 EIF3A EIF3B EIF3C EIF3D EIF3E EIF3F EIF3G EIF3H EIF3I EIF3J EIF3K EIF4A1 EIF4A2 EIF4A3 EIF4E EIF4G1 EIF4H EIF5 EIF5B EIF6 ELAVL1 ELAVL2 ELOB ELOC EMD ENO1 ENO2 ENO3 ENSA EP300 EPB41 EPB41L1 EPB41L3 EPB41L4A EPB41L4B EPCAM EPHA5 EPHX1 EPN1 EPPK1 EPS15 EPS8 ERBB3 EREG ERN1 ERP29 ERRFI1 ESPN ESR1 ETF1 EVI5 EVPL EXO1 EZR F2 F5 F7 F8 F9 FABP1 FAM135A FAM135B FAM13B FAM32A FANK1 FARP2 FARSB FASN FAU FBL FBLIM1 FBXL22 FBXL7 FBXO11 FBXO15 FBXO17 FBXO2 FBXO27 FBXO5 FBXO7 FBXO8 FBXO9 FCN1 FCN2 FCN3 FEM1B FEM1C FETUB FGD4 FGFR1 FGFR2 FGL1 FHL1 FHL2 FHL3 FHL5 FHOD1 FIBCD1 FIS1 FKBP10 FKBP11 FKBP14 FKBP1C FKBP2 FKBP9 FLII FLNA FLNB FLNC FLT3 FNTB FPR1 FRMD1 FRMD3 FRMD4B FRMPD4 FRY FSCN1 FSHR FSTL1 FSTL5 FTH1 FTL FUNDC1 FYN FZR1 G6PD GABARAPL2 GADD45G GAK GAPDH GARIN6 GAS2 GAS2L1 GAS2L2 GAS2L3 GAS7 GATA1 GATB GBF1 GC GCC2 GCOM1 GDAP2 GDI1 GDI2 GGA1 GGA2 GGA3 GH1 GIMAP1 GIMAP8 GIT1 GMNN GMPS GNA12 GNAI2 GNG11 GNG2 GNG3 GNG8 GNGT2 GNL3 GOLGA2 GOLGA3 GOLGA4 GOLGA5 GOLGA8B GOLM1 GORASP2 GPATCH3 GPATCH8 GPRASP1 GPRASP2 GRB10 GRB2 GRIA1 GRK2 GRM1 GRM7 GSK3B GSN GSPT2 GSTP1 GTPBP4 GUCA1A GUCA1B H2AX H3-3A H3C1 H3C15 H4C1 HABP4 HACD1 HACE1 HAMP HAUS3 HCK HCLS1 HDAC3 HDAC6 HDLBP HEPHL1 HERC3 HGS HIF1A HIP1R HIVEP1 HLA-B HMGA2 HNRNPA1 HNRNPA2B1 HOOK3 HP HPCAL1 HPN HRAS HRG HSD17B4 HSF1 HSP90AA1 HSP90AB1 HSP90B1 HSPA14 HSPA1A HSPA1L HSPA2 HSPA4 HSPA4L HSPA5 HSPA6 HSPA8 HSPA9 HSPB1 HSPD1 HSPG2 HSPH1 HTR3A HYPK ICAM1 IDH1 IFIT1 IFIT3 IFT20 IGF1R IGFALS IGFBP6 IKBKB IKBKE IKBKG IL17B IMPDH2 INVS IPO11 IPO5 IPO7 IQGAP1 IQGAP2 IQGAP3 IQSEC1 IQSEC2 IQSEC3 IRAK1 ISL2 ITCH ITGA2 ITGB1 ITGB3BP ITGBL1 ITIH1 ITIH4 ITPKA ITSN1 ITSN2 JAK2 KATNIP KCNIP2 KCNJ11 KCNQ2 KEAP1 KHDC4 KIAA0408 KIAA1217 KIDINS220 KIF15 KIF1A KIF1B KIF21A KIF23 KIF2A KIF2C KIF3A KIF5A KIF5B KIF5C KIFAP3 KLC1 KLC2 KLF1 KLF5 KLHDC4 KLHL17 KLHL20 KLHL5 KLHL8 KPNA1 KPNA6 KPNB1 KPTN KRT18 KRT7 KRT8 L1CAM LAMA1 LAMA2 LAMA3 LAMA4 LAMB1 LAMB2 LAMB3 LAMB4 LAMC1 LAMC2 LASP1 LCK LCOR LCP1 LCT LDHA LDHAL6B LDHB LDHC LDLR LEPROT LGALS13 LGALS2 LGALS3 LHX1 LHX2 LHX3 LHX4 LHX5 LHX6 LHX8 LHX9 LIMD1 LIMK1 LIMK2 LIMS1 LIMS2 LMNA LMO1 LMO2 LMO3 LMO7 LMOD1 LMX1A LPP LPXN LRCH4 LRFN3 LRFN4 LRG1 LRP2 LRPPRC LRRC23 LRRFIP2 LRRTM1 LSP1 LTA LYN MACF1 MAD2L1 MADD MAGEA11 MAGEB2 MAGEB3 MAGEB4 MAGEB6 MAGED1 MAGOHB MALT1 MAP1A MAP1B MAP1LC3A MAP1S MAP2 MAP3K1 MAP3K13 MAP3K14 MAP3K2 MAP3K8 MAP4K4 MAPK1 MAPK12 MAPK8IP3 MAPRE2 MAPRE3 MAPT MARK3 MARK4 MASP1 MAST2 MAST4 MASTL MATK MBP MCC MCF2L MCM3 MCM4 MCM5 MCM6 MCM7 MDH1 MDH2 MDM2 MDM4 MED10 MED15 MED9 MEGF10 MEGF6 MET MEX3B MIA3 MIB2 MICAL1 MICAL2 MICAL3 MICALL1 MICALL2 MID1 MINPP1 MITD1 MLPH MME MMP14 MNAT1 MPC1 MPDZ MPHOSPH10 MPRIP MPZL2 MRM2 MRPL28 MSN MT2A MTHFD1 MTNR1B MTOR MTPN MTSS2 MX1 MYC MYH1 MYH10 MYH11 MYH13 MYH15 MYH3 MYH8 MYH9 MYL1 MYL6 MYL7 MYLK MYO10 MYO16 MYO18A MYO18B MYO1A MYO1B MYO1C MYO1D MYO1E MYO3A MYO5A MYO5C MYO6 MYO7A MYO9B MYOC N4BP3 NARS2 NCALD NCAPH NCF1 NCK1 NCSTN NDEL1 NDN NDRG1 NDUFA1 NDUFA2 NDUFA3 NDUFA5 NDUFA6 NDUFB8 NDUFS1 NDUFS4 NDUFS5 NDUFS6 NEDD4 NEDD8 NEFL NEK1 NEK2 NEK3 NEK6 NEK9 NEO1 NEXN NF2 NFASC NFKB1 NFKB2 NFKBIA NFKBIB NFKBIE NGFR NGLY1 NLRP6 NMI NNT NOD1 NOTCH2 NOTCH4 NPLOC4 NPM1 NR3C1 NR3C2 NRAP NRG1 NRXN1 NRXN3 NSMAF NSMCE3 NSMF NT5E NTHL1 NTN4 NTRK2 NUCLEOLIN NUP107 NUP133 NUP153 NUP155 NUP160 NUP188 NUP205 NUP210 NUP214 NUP35 NUP37 NUP42 NUP50 NUP54 NUP58 NUP62 NUP85 NUP88 NUP93 NUP98 NUTF2 NXT1 OAF OCLN OCRL ODC1 OGDH OLR1 OPHN1 ORC1 ORC2 ORC3 ORC4 ORC5 ORC6 OS9 OSBPL1A OTUB1 OTUD7B OVCH1 OXCT1 P2RX7 PA2G4 PABPC1 PAEP PAFAH1B1 PAFAH1B3 PAK1 PAK2 PALMD PAPLN PARD6B PARVA PATJ PBX3 PC PCLO PCM1 PCNA PCSK6 PCSK7 PCYT1A PCYT1B PDCD10 PDCD6IP PDCL PDCL2 PDCL3 PDE4DIP PDE6D PDHA1 PDHA2 PDHB PDIA2 PDIA4 PDIA5 PDIA6 PDLIM5 PDPK1 PDZD8 PEX13 PEX19 PEX5L PFDN1 PFDN2 PFDN4 PFN1 PFN2 PFN3 PFN4 PGAM2 PGK1 PGM1 PGM2 PHB1 PHGDH PHKG1 PHKG2 PIBF1 PICK1 PIK3CB PIK3CG PIK3R1 PIK3R2 PIM1 PIN4 PIP4K2C PIP5K1A PKD1 PKLR PKM PLA2G10 PLA2G6 PLA2G7 PLAT PLCB3 PLCD1 PLD1 PLD2 PLEC PLEKHA6 PLEKHB1 PLEKHF1 PLEKHF2 PLEKHG2 PLEKHG5 PLEKHO1 PLG PLK1 PLK4 PLS1 PLS3 PLXNC1 PNKD POLH POLI POLR2A POM121 PPA1 PPFIA1 PPFIA3 PPIF PPIL4 PPL PPP1R12A PPP1R12B PPP1R13L PPP1R15A PPP1R16B PPP1R17 PPP1R27 PPP1R9A PPP1R9B PPP2CB PPP3CA PPP3CB PPP3R1 PPP5C PRAG1 PRAMEF14 PRDX2 PRDX6 PRICKLE1 PRICKLE3 PRKAA1 PRKACB PRKAR2A PRKCA PRKCB PRKCD PRKCE PRKCI PRKCQ PRKCZ PRKN PRNP PROC PRP4K PRPF4 PRPS1 PRSS22 PRSS23 PRSS33 PRSS36 PRTG PSD PSD2 PSD3 PSD4 PSEN2 PSENEN PSG1 PSG11 PSKH1 PSMA1 PSMA2 PSMA3 PSMA4 PSMA5 PSMA6 PSMA7 PSMB1 PSMB10 PSMB2 PSMB3 PSMB4 PSMB5 PSMB6 PSMB7 PSMB8 PSMB9 PSMC1 PSMC2 PSMC3 PSMC4 PSMC5 PSMC6 PSMD1 PSMD10 PSMD12 PSMD2 PSMD3 PSMD4 PSMD5 PSMD6 PSMD7 PSMD8 PSMD9 PSME1 PSME2 PSME3 PSMF1 PTBP3 PTEN PTK2B PTMA PTN PTPA PTPN3 PTPN4 PTPRD PTPRO PTTG1 PXN QRICH2 QSER1 RAB11FIP3 RAB12 RAB17 RAB1B RAB22A RAB23 RAB24 RAB25 RAB26 RAB27A RAB29 RAB2A RAB33A RAB34 RAB35 RAB38 RAB3A RAB3C RAB3D RAB40A RAB40C RAB4A RAB6A RAB7A RAB8A RAB8B RABAC1 RABEP1 RABEP2 RABGAP1 RABGEF1 RABGGTA RABGGTB RABIF RAC1 RAC2 RAC3 RACGAP1 RACK1 RAD23A RAD23B RADIL RAE1 RAF1 RAI14 RALA RALB RALBP1 RAN RANBP1 RANBP10 RANBP2 RANBP3 RANBP9 RANGAP1 RAP1B RAP2A RAP2B RAP2C RASA3 RASA4 RASAL1 RASAL2 RASD1 RASGRF1 RASL11B RB1 RBM23 RBM39 RBMS2 RBP7 RBX1 RCC1 RCHY1 RCN1 RCN2 RCN3 RDX REL RELA RELB REPS2 RERGL RET REXO2 RFK RGS2 RHEB RHOA RHOB RHOC RHOD RHOG RHOQ RHOV RIC8B RICTOR RIMS2 RIPK1 RIPK2 RIPK3 RMDN1 RNASEL RND1 RND2 RND3 RNF11 RNF157 RNF168 RNF20 RNF41 RNF43 ROBO1 ROCK1 ROCK2 ROGDI RPL10 RPL10A RPL11 RPL12 RPL13 RPL13A RPL14 RPL15 RPL17 RPL18 RPL18A RPL19 RPL21 RPL22 RPL23 RPL23A RPL24 RPL26 RPL26L1 RPL27 RPL27A RPL28 RPL29 RPL3 RPL30 RPL31 RPL32 RPL34 RPL35 RPL35A RPL36 RPL36A RPL37 RPL37A RPL38 RPL39 RPL39L RPL3L RPL4 RPL41 RPL5 RPL6 RPL7 RPL7A RPL8 RPL9 RPLP0 RPLP1 RPLP2 RPS10 RPS11 RPS12 RPS13 RPS14 RPS15 RPS15A RPS16 RPS17 RPS18 RPS19 RPS20 RPS21 RPS23 RPS24 RPS25 RPS26 RPS27A RPS28 RPS29 RPS3 RPS3A RPS4X RPS4Y1 RPS5 RPS6 RPS6KA3 RPS7 RPS8 RPS9 RPSA RRAS RRM1 RSBN1L RSRC1 RTN4 RUFY3 RUNDC1 RUSC2 RXRA RYBP S100A1 S100A11 S100A4 S100A8 SAR1B SAT1 SCAPER SCG3 SCIN SCLT1 SCN10A SCN3B SDC3 SDF4 SEC13 SEC31A SEC31B SEH1L SENP2 SENP3 SENP5 SERINC1 SERPINA1 SERPINA4 SERPINB12 SERPINB6 SERPINB9 SERPINC1 SF3B4 SFN SFPQ SGTA SH2B2 SH3D19 SH3GL2 SH3KBP1 SHANK2 SHBG SIAH1 SIL1 SIMC1 SIRT2 SKI SKIC3 SKIL SKP2 SLC12A2 SLC16A8 SLC25A25 SLC29A1 SLC29A2 SLC2A1 SLC35G2 SLC4A1 SLC4A1AP SLCO1A2 SMAD2 SMAD3 SMAD4 SMAD9 SMARCA4 SMC4 SMPD2 SMTN SMTNL1 SMTNL2 SMURF1 SMURF2 SNCA SNRK SNRPA1 SNRPB2 SNTA1 SOCS6 SORBS2 SORL1 SOS1 SOX9 SP1 SPARC SPARCL1 SPECC1L SPI1 SPINK2 SPINK5 SPINK7 SPINT3 SPOCK1 SPOCK2 SPOCK3 SPPL2A SPPL2B SPRY1 SPTA1 SPTAN1 SPTB SPTBN1 SPTBN2 SPTBN4 SPTBN5 SPTLC1 SPTSSA SQSTM1 SRC SREBF2 SRGAP2 SRP72 SRSF4 SRSF5 SRSF6 SSH1 SSH2 SSH3 SSRP1 ST13 ST14 ST3GAL3 STAB1 STAM STAM2 STAMBP STARD13 STAU1 STIP1 STK10 STK17B STK3 STK39 STMN1 STOM STRN STUB1 STX1A STX1B STX3 STX4 STX6 SUMO4 SYK SYNE1 SYNE2 SYNJ2BP SYT5 TAB1 TAB2 TAF8 TAGLN TANC1 TANC2 TANK TAOK2 TARDBP TAX1BP1 TBC1D17 TBC1D2B TBCB TBCE TBK1 TBPL1 TCERG1 TES TF TFG TFPI TFPI2 TG TGFB1I1 TGFBR1 TGM2 TIAM1 TJP1 TK1 TLL2 TLN1 TLN2 TM4SF1 TMEM132A TMEM62 TMPRSS11D TMPRSS11E TMPRSS11F TMPRSS13 TMPRSS15 TMPRSS2 TMPRSS6 TMSB4X TMSB4Y TNC TNFRSF1A TNFRSF1B TNK2 TNNC1 TNNI1 TNNI2 TNNI3 TNNI3K TNPO1 TNPO2 TNPO3 TNXB TOM1 TOM1L2 TOMM34 TOR1AIP1 TOR1AIP2 TP53 TP73 TPI1 TPM2 TPM3 TPR TRA TRADD TRAF1 TRAF2 TRAF3 TRAF6 TRAK1 TRAP1 TRIB1 TRIM2 TRIM24 TRIM39 TRIM41 TRIM5 TRIM56 TRIM59 TRIM63 TRIO TRIP12 TRIP6 TRO TSC1 TSG101 TSHR TTC3 TTC4 TTN TTR TUBA1A TUBA1C TUBA3E TUBA4A TUBA8 TUBB TUBB1 TUBB2B TUBB3 TUBB4B TUBB8 TUBG1 TUFT1 TWF1 TXN TXNL1 U2AF2 UACA UBA52 UBASH3A UBC UBE2A UBE2B UBE2C UBE2D1 UBE2D2 UBE2D3 UBE2D4 UBE2E1 UBE2I UBE2L3 UBE2L6 UBE3A UBOX5 UCHL1 UCHL3 UNC13C UNC79 UPF2 USH2A USP11 USP12 USP15 USP17L3 USP24 USP29 USP35 USP4 USP44 USP6 USP7 UTRN VARS1 VASP VAT1L VAV1 VCL VCP VDAC1 VDAC2 VDAC3 VHL VIL1 VILL VIM VPS28 VPS4A VSNL1 VTI1B VTN VWF WAS WASF1 WASF2 WASF3 WASL WDR47 WHAMM WTIP WWP2 XIRP1 XPNPEP3 XPO1 XPO4 XPO5 XPO6 XPO7 XPOT XRCC1 XRN1 YBX1 YES1 YTHDF1 YTHDF2 YWHAB YWHAE YWHAG YWHAH YWHAQ YWHAZ ZAP70 ZDHHC17 ZFAND5 ZFP37 ZMYM5 ZNF124 ZNF155 ZNF235 ZNF26 ZNF260 ZNF266 ZNF268 ZNF317 ZNF320 ZNF41 ZNF415 ZNF423 ZNF45 ZNF512B ZNF521 ZNF557 ZNF569 ZNF57 ZNF593 ZNF595 ZNF606 ZNF638 ZNF776 ZNF778 ZNRF2 ZNRF3 ZPR1 ZSCAN20 ZYX
